Paper: PMC9637114
Gene lists read by software from the paper's tables and supplementary files (Rummagene). Names were converted to human gene symbols, whatever the organism studied; row order is not kept.

Column: 41598_2022_22218_MOESM2_ESM.xlsx-Supplementary_Table_6-Unnamed_3
Caption: Supplementary Information 2
Genes (6): SALL1, FBN1, PDPN, WFS1, SHH, SEMA6D
